Source: Rummagene, which extracts columns of genes from supplementary tables. Genes are given as human symbols even where the study used another organism, and not in the table's order.

Genes (70): INPP4B, MCAT, MSMO1, PLTP, ATP4A, FGF1, FABP4, PDGFD, CES4A, DKK1, FASN, PLA2G3, PLA2G2A, CYP27A1, ZFYVE28, MAPK3, PLA2G4E, FABP7, AMPH, PPP2R5A, FADS2, GPAM, BCAT1, LEP, JUN, TEAD2, SOCS5, LPL, GPX1, HADHB, CTSH, PLA2G4D, PLCG1, OXSM, APOL3, SMAD2, MTM1, PLPP2, MLYCD, NDRG1, HADHA, PNPLA2, GH1, RXRA, ALOX12, SYK, VARS2, PTPRR, CYP26B1, FABP3, ENPP2, ANO1, ACAA1, SCD, ACAT1, KCNMA1, CEL, DIS3L2, TNF, ACADSB, APOC3, ITGA6, TBL1X, ATP8A2, SPHK2, LBP, PLA2G15, ACADS, PLA2G4F, SRRM2
Column: Table1.DOCX-0-Gene
Caption: Click here for additional data file

Genes (11): APOL3, CTSH, PTPRR, ZFYVE28, BCAT1, KCNMA1, CES4A, ATP8A2, PDGFD, DKK1, ENPP2
Column: Table1.DOCX-2-Genes; fgene-13-772115.nxml--Gene_name
Caption: Click here for additional data file

Genes (7): AMPH, ATP4A, PLPP2, SYK, ITGA6, FGF1, VARS2
Column: Table1.DOCX-3-Genes; Table1.DOCX-5-Gene_name
Caption: Click here for additional data file

Genes (10): ALOX12, OXSM, FABP3, FABP7, INPP4B, CYP27A1, PLA2G4E, ACADSB, FABP4, GPX1
Column: Table1.DOCX-4-Genes; Table1.DOCX-6-Gene_name
Caption: Click here for additional data file

Genes (32): TNF, ACADS, ACAA1, PLA2G4F, APOC3, TBL1X, LEP, PLA2G15, SMAD2, LBP, HADHB, PLCG1, FASN, PLTP, PPP2R5A, FADS2, PLA2G2A, RXRA, MLYCD, PLA2G4D, SPHK2, SOCS5, MAPK3, HADHA, JUN, CEL, MCAT, GH1, TEAD2, PNPLA2, CYP26B1, PLA2G3
Column: Table1.DOCX-9-Genes
Caption: Click here for additional data file

Paper: PMC8850724
